Paper: PMC12596191
Source: Rummagene, which extracts columns of genes from supplementary tables. Genes are given as human symbols even where the study used another organism, and not in the table's order.

Column: sfaf280_supplemental_file.docx-1-Symbol
Genes (8): FN3KRP, RAN, ADH1C, F5, PLTP, TSKU, APOE, ADSL
